Paper: PMC3858426
Gene lists read by software from the paper's tables and supplementary files (Rummagene). Names were converted to human gene symbols, whatever the organism studied; row order is not kept.

Column: rna-10-1433.nxml--PPR_protein
Caption: Despite these efforts, the number of human PPR proteins remains low at only 7 (**Table 1**)  Table 1. Human PPR proteins and reported interactorsLRPPRCPOLRMTMRPS27PTCD1PTCD2PTCD3MRPP3
Genes (7): LRPPRC, MRPS27, POLRMT, PRORP, PTCD1, PTCD2, PTCD3
